Gene lists read by software from the paper's tables and supplementary files (Rummagene). Names were converted to human gene symbols, whatever the organism studied; row order is not kept.

Genes (6): FAS CD28 IL3RA CD4 CD40LG SELL
Column: ABI2009-235320.nxml--PE
Caption: mAb binding. Whole blood samples were stained with monoclonal antibody (mAb) combinations (given in **Table 1**)  4 Color stainings employed for flow cytometric analysisIgCD62LCD28CD95CD16CD154CD4CD123

Paper: PMC2817388
